Gene lists read by software from the paper's tables and supplementary files (Rummagene). Names were converted to human gene symbols, whatever the organism studied; row order is not kept.

Genes (77): ADA, ARTN, AXIN1, CCL11, CCL13, CCL19, CCL2, CCL20, CCL23, CCL25, CCL28, CCL3, CCL4, CCL7, CCL8, CD244, CD274, CD40, CD5, CD6, CD8A, CDCP1, CSF1, CST5, CX3CL1, CXCL1, CXCL10, CXCL11, CXCL5, CXCL6, CXCL8, CXCL9, DNER, FGF19, GDNF, HGF, IFNG, IL10, IL10RA, IL10RB, IL12B, IL13, IL17A, IL17C, IL18, IL2, IL20RA, IL2RB, IL33, IL4, IL5, IL6, IL7, KITLG, LIF, LIFR, LTA, MMP10, NGF, NRTN, NTF3, OSM, S100A12, SIRT2, SLAMF1, STAMBP, SULT1A1, TGFA, TNF, TNFRSF11B, TNFRSF9, TNFSF10, TNFSF11, TNFSF12, TNFSF14, TSLP, VEGFA
Column: Table_3.xlsx-Supplementary_Table_3-Unnamed_1
Caption: Click here for additional data file

Paper: PMC8579100
